Paper: PMC6629752
Gene lists read by software from the paper's tables and supplementary files (Rummagene). Names were converted to human gene symbols, whatever the organism studied; row order is not kept.

Column: jat-26-636.nxml--Unnamed_0
Caption: **Supplementary Table 1**  The list of all differentially expressed genesPIK3R6CEMIPCTNNAL1ROBO1ITGBL1METRNLCD38MPP1TMA16LNX1NT5EPMEPA1CRTAC1SULF1HECW2GLIS2FAPLTBP2ASPNFNDC1COL21A1SLC7A8SKISGCBLOC100132891FZD7MRAP2ZFPM2PLSCR4KDELC1EBF1EFCAB7LRRC17CTHRC1FKBP7LBHCRNDERSPO3UCP2AFAP1FRMD6NTN4NCF4HEPHIGHMTPBGSTK38LART4KCNS3NAP1L3HMCN1PTPRKFBN1LOC100507165LUMPRSS23CTSLP8TRIM59THBS2FMO2EGFLAMSGIP1LAIR1ISLRFRYACTA2STON1RBMS3SNX7TRPC1LOC102725271FZD6TMEM200ALTBP1HCKWISP1GPX8ECM2ZNF532KCNT2FSTL1POSTNLCP1ASAP2LOC100996668LOXL1-AS1PPICEXT1GATA6F2RDKK3MEIS2LAMB1MIR100HGOXCT1FAM114A1ZNF415LEPLIFRLIMCH1GLASPOCK1CAV2CNN3FABP4FCGR3ADHRS9EVA1CS100A9TSPAN13FIBINTMEM263XGANO1PLS3IGLJ3COL8A1PODXLCPEMGPPPBPLINC00847CKAP2NINJ1ZNF385ATCF4PRELPC1RGLT8D2TMEM47NEXNAK021804CRIM1VCAM1TSPYL4FAT1DNM3OSSLC37A3GNAI1STXBP1NHSGRNTNFAIP6ZBTB20SUGCTCDH11KIAA1377CCND1CDH2NOX4HMOX1IL10RABICC1AX747132SFRP2ARRB2SPATA18PRTFDC1HEG1PCDHGA4COL1A2MYH10SLC48A1PTPRGPDGFASTEAP1TPM1NEU1CX3CR1RP4-614O4GUCY1A3DPTCOL5A2MZB1ATP6V0BFERMT2YAP1EML1CFH2018/3/2IGFBP7DZIP1IQCJ-SCHIP1TAF1AMXRA5MYO1BSLCO2B1GSTT2AEBP1FCGRTFAT4INHBAIGKV1-17CYP27A1LOC100506119VEGFCGAANFIBSERTAD4PLTPCTSASLC16A4FOXC1IGKV1OR2-108TJP1ZNRF3MPDZNET1SNAI2TANC1IGKCACOT13SPARCGSTA4ZBTB8AFSTTWIST1AOC3ATL1CRISPLD1SSPNPPP1R15AMGLLCFHR2AMOTL2TNFRSF17SLC24A3NDC80AP1B1H2BFSMAP4K4PLD3ENPP1ITGA10IGKV1-37GPC6C9orf3GXYLT2VMO1MGARPGLULCD27MYLKLOC728061COL3A1SYNMIL4I1PORLURAP1LPEPDSYNCOMDPROCRCD180PPFIBP1PRRX1BGNCOL15A1IGLL3PCYAT1ZNF404SFRP4IGLC1HLA-DMACEP290CXCL3MS4A6EACKR4EFEMP1LHFPADMSEMA5AC3orf80ZNF667-AS1PCDH10CD52TCN2PILRARP11-182L21METTL7BHIST1H2BKCALD1MIR143HGPTNGJA1SLITRK4ZNF680RP11-305O6PEAR1PCOLCESLIT2MID1OGNNKG7PHOSPHO2CD72TMEM133SYTL2FAIM3COL16A1PRORSD1PCSPG4C1QAPCDH18SLC2A10LOC101929787ACP2AC128677CDH13TM4SF1SETBP1AKR1B1CD14GM2ACHN1TGFBR3PKIGP2RX4LY86LINC00702FCER1GPLA2G7LINC00657COL5A1SDSTREM2RRN3P2COL6A3HBA1PTPN13HAMPAHNAK2CHSY3NR2F2NOVADH1BKIAA1462CD200C11orf96NDPCCL23LOC100506585LOC100506558FMODPCSK5UACAIGLV1-44IGKUSP1AK025288GZMBCTSDLRRC15SLC9B2ADAM1ASLC22A18TPRA1PFN2MT1MPLAGL1VGLL3TGFB1I1PBX1FPR1DDIT4VCANTLCD2COL24A1FAM171A1PDGFDLOC101928916abPartsTNFRSF11BCCRL2CCDC113OLFML1ZNF302RUNDC3BIGLL5SAMSN1RGS5CCL18PXDNPLK2FCRL5C12orf75DHRS3BACE2DCNPCDHB16FPR3FDX1FBXL7RP11-379H18SDSLHACE1HLA-DMBEPHX1FNBP1LTNCAQP1RP11-124L9CXCL1SLC15A3HS3ST2ANGPT1HBBLOC101928620LRRC49LAMA2ZNF423ZNF23LINC01279CTB-167B5FOLR2RAPGEF4LOC100127972COMPRP11-690I21SBDSIL13RA2PLA2G15COL4A1MICU3MRGPRFSHISA3SCG5ESF1C1QBPPAP2ALOXL1EFNB2MFAP5PRPF39HLA-DRAPALD1LIMS3-LOC440895SRGAP2CLILRB5GUCY1B3MAP1BSLC14A1CAV1CAP2MCOLN1LUC7L3ZNF185GEMG6PDSMOC2UHRF1SMC3ABHD17AANKRD36BP2GOLGA8ACCDC80GPR124GPRASP1CSRP2EDNRAAJ420595PCED1BFLJ45482TRIB2SUSD5CD300LFRCAN2COX7A1ID4BD495725CYR61MMP19GCHFRACP5MMEL3MBTL3PSENENADORA3FHOD3SYNPO2INTUTTC14SGCEALDH1A1CWC27PCDHB10COL4A2JAM2MS4A4ATNFSF4GHRGRAMD3TMEM178ALRRC32BRE-AS1CRYL1LOC101930415ITGA1FHL2LOC100134445CYB561A3SNORD50AZNF367SCG2PLNLINC00622CCDC3BDP1ATP6V0D2CDC7LOC100507311C2orf40EFEMP2SGCGEFHD1KMOIGFBP6HSPA2INHBBGYPCRGS4CADPS2RARRES1AQP [...]
Genes (499): PKIB HSPA2 PLOD2 SLC37A3 MAP1B COL21A1 TSPYL4 CFH CHSY3 PLA2G7 VMP1 FHL2 CWC27 CDH11 TNFAIP6 PDGFA PTPRZ1 CEP290 ZNF367 MYH10 SFRP2 FRMD6 AOPEP ITGA1 MRGPRF PRICKLE2 PTPRK NDC80 NKG7 MICU3 PCDHB16 SYNPO2 NDP PTPRG SNAI2 FOLR2 UHRF1 DHRS9 CAP2 ACOT13 CD38 EBF1 SAMSN1 NR2F2 PLSCR4 TJP1 TMEM200A PALD1 AQP1 GM2A ASAP2 PCOLCE CD72 LRRC17 CD14 BDP1 SGCG AOC3 TPBG LTBP2 GPRASP1 TMA16 H2BC12L PCDHGA4 VCAM1 FCRL5 DHRS3 INHBB GATA6 NEXN RAPGEF4 AK5 ROBO1 COL4A1 SLC67A1 ZBTB20 CCL23 JAM2 TGFB1I1 SLC7A8 CX3CR1 CDH13 AKR1B1 AKR1C3 DPT GZMB MS4A4A ZNRF3 SYNC SPARC CD180 SUGCT CXCL3 THBS1 HACE1 ZFPM2 CD200 GPX8 LAMA2 GPC6 ENPP1 PPP1R15A TTC14 CD52 MID1 SLC24A3 EFNB2 AFAP1 NHS SULF1 PPP1R3C COL3A1 TMEM178A CALD1 HLA-DMB LNX1 FAM171A1 FCMR PEPD NFIB MT1M ADORA3 RGS4 CCDC3 OXCT1 SHISA3 CCN1 GAA FMOD MFAP5 GUCY1B1 F2R THBS2 HS3ST2 COL24A1 L3MBTL3 HLA-DRA IGLL5 TNFRSF11B TCF4 SPRY4 VGLL3 PCDH18 BACE2 FNBP1L COL5A2 IFIT2 GLA TGFBR3 TAF1A SRGAP2C NCF4 NOX4 ACP2 PEAR1 DDIT4 CCDC80 FPR3 LUM POGLUT2 TPM1 ZNF532 TRIM59 GLT8D2 PHOSPHO2 FAM20A SSPN PBX1 SMC3 MS4A6E FERMT2 SLC16A4 MGLL ANO1 CRISPLD1 MCOLN1 EXT1 CCND1 TREM2 ECM2 SEMA5A ACKR4 POR KMO GPR183 PCDHB10 ID4 OLFML2A NET1 INTU CRTAC1 PODXL CRYAB FZD7 VCAN CDC7 MME ACTA2 EFCAB7 ZBTB8A FBN1 H2BC12 DCN ZNF521 LAIR1 FAT1 EML1 DZIP1 CSRP2 RUNDC3B TMEM263 ATL1 CCN2 SLC14A1 CAV1 PLN SLC48A1 SLCO2B1 ITGA10 DYSF SPARCL1 CNN3 FKBP7 PILRA LBH HBA1 MYLK PRELP ZNF23 CXCL1 LEP FZD6 PLD3 GEM FIGN FPR1 RCAN2 GLUL MEIS2 TSPAN13 LHFPL6 HMCN1 IQCJ-SCHIP1 ZNF385A TNFSF4 ADGRA2 PTN PRPF39 SGIP1 SPATA18 GNAI1 EVA1C FRY HECW2 AMOTL2 PLAGL1 COL8A1 NINJ1 CTHRC1 EGFLAM SDS GSTT2 PMEPA1 HEG1 TMT1B MZB1 FAT4 PLK2 XG ZNF423 SYNM FCGRT METRNL AEBP1 RSPO3 MEOX1 ZNF185 SLITRK4 COL16A1 FOXC1 CCRL2 TPRA1 PPIC CEMIP FHOD3 LURAP1L SDSL C11orf96 SGCB COL6A3 DNASE2B PCSK5 CTNNAL1 RARRES1 PRTFDC1 PRSS23 TMEM45A CDH2 EFEMP2 C12orf75 GJA1 BGN GYPC OMD ARHGAP42 KCNS3 IGFBP6 STON1 CADPS2 NAP1L3 LOXL1 PRRX1 UCP2 PROCR PDGFD JCHAIN TRIB2 C1QA PFN2 STK38L SLIT2 ADM ZNF680 ART4 VMO1 HBB CD27 GRN HCK PPFIBP1 G6PD CTSA IL13RA2 FNDC1 SCG2 HSP90B1 CSPG4 AP1B1 ZNF302 ANGPT1 GHR VEGFC PLA2G15 LY86 ACP5 SERTAD4 P2RX4 FST RBMS3 RGS5 CAV2 FIBIN YAP1 TENT5C SLC2A10 LCP1 CYP27A1 CTSD LIMCH1 GSTA4 SCG5 HLA-DMA PKIG ZNF415 STEAP1 FABP4 PCED1B GCHFR NEU1 SKI BICC1 GPX3 HMOX1 HEPH CD300LF GPM6B FBXL7 MGP ADH1B POSTN CPE MMP19 PPP1R14A LUC7L3 FMO2 TNFRSF17 ECRG4 EPHX1 ALDH1A1 MGARP TM4SF1 COL5A1 DKK3 C1QB TWIST1 MXRA5 ARRB2 FAP ZNF404 GRAMD2B OLFML1 PLS3 ASPN PTPN13 PSENEN ATP6V0B ESF1 FSTL1 CKAP2 CEP126 ISLR LRRC49 USP1 PXDN CX3CL1 PLTP PDGFRB HAMP CRIM1 COMP FCER1G FAM114A1 LTBP1 S100A9 KCNT2 IGK SBDS TRPC1 GLIS2 IL4I1 SNX7 MPDZ SETBP1 CFAP263 MPP1 AQP9 LAMB1 C3orf80 NTN4 EDNRA UACA COL15A1 AHNAK2 ITGBL1 CHN1 NT5E GXYLT2 MYO1B CCL18 TNC SUSD5 TMEM47 SRGAP2B COL4A2 SMOC2 SLC9B2 PPBP TLCD2 CFHR2 PIK3R6 TCN2 JCAD SGCE IL10RA LILRB5 PCDH10 SFRP4 GUCY1A1 STXBP1 GOLGA8A PLPP1 CYB561A3 EFHD1 SLC15A3 ATP6V0D2 CRYL1 PLGLB1 TANC1 INHBA COL1A2 MANSC1 LRRC32 MAP4K4 MRAP2 EFEMP1 F3 SPOCK1 OGN C1R LIFR ABHD17A IGFBP7 LRRC15 CCN4 SYTL2 FDX1 FCGR3A IBSP COX7A1
